Paper: PMC9631493
Source: Rummagene, which extracts columns of genes from supplementary tables. Genes are given as human symbols even where the study used another organism, and not in the table's order.

Column: Table_1.xls-Sheet1-Cuproptosis
Caption: were retrieved from a previous study. The description of cuproptosis-related genes is shown in **Table S1**  Click here for additional data file
Genes (10): CDKN2A, DLAT, DLD, FDX1, GLS, LIAS, LIPT1, MTF1, PDHA1, PDHB

Column: Table_3.xls-LUADlasso_coef-Unnamed_0
Caption: Click here for additional data file
Genes (16): ANP32B, C18orf54, CH25H, DPY19L1, GAPDH, GNG12, IER5L, JAGN1, LPAR6, LRFN4, LYPD3, MAFK, MZT2A, PSMB7, TMEM125, ZNF266
